Paper: PMC11337832
Source: Rummagene, which extracts columns of genes from supplementary tables. Genes are given as human symbols even where the study used another organism, and not in the table's order.

Column: 12951_2024_2755_MOESM1_ESM.docx-1-Unnamed_0
Genes (5): C3, C6, C4A, C5, C2
